Paper: PMC12498461
Gene lists read by software from the paper's tables and supplementary files (Rummagene). Names were converted to human gene symbols, whatever the organism studied; row order is not kept.

Column: 40001_2025_3218_MOESM1_ESM.docx-8-Unnamed_2
Genes (8): FES IGFBP6 EFEMP1 TIMP1 PCSK9 LPA IGFBP2 CST3
